Paper: PMC5984074
Source: Rummagene, which extracts columns of genes from supplementary tables. Genes are given as human symbols even where the study used another organism, and not in the table's order.

Column: ijo2017301x2.xlsx-Sheet1-Unnamed_3
Caption: Click here for additional data file
Genes (156): COL6A3, CNOT6L, MTERF4, CLOCK, PARM1, SOX30, NIPAL4, CPPED1, OR6B2, BMERB1, NUBP1, EGFR, MRTFB, BOK, PRM3, SHISA9, EREG, KIF4B, RMI2, FRAS1, SNED1, ASB18, TMEM186, EMP2, CXCL13, RRN3, PASK, HES6, SUMF2, ZC3H7A, ANKMY1, CXCL10, DRC11, NDUFA10, RNPEPL1, OTOS, IFT54, PLA2G10, ANO7, ZNF92, TNFRSF17, IFT52, LANCL2, DTYMK, HAPSTR1, NUP54, SRSF6, CCDC158, GARIN3, MPV17L, PAQR3, PDCL2, STBD1, BFAR, RCHY1, KLHL30, BTC, TNP2, NUPR2, STK25, GSPT1, SNN, SEC61G, TIMD4, ERCC4, NEU4, SCARB2, CLEC16A, SEPTIN14, PMM2, SNX29, AREG, LITAF, PHKG1, ADAM19, ILKAP, CDKL2, D2HGDH, PER2, CCNG2, LARP1, SCLY, PSPH, SOWAHB, HAVCR1, THAP6, TMSB10, RAMP1, ASB1, BMP2K, HDLBP, CXCL9, FNDC9, GPC1, CYFIP2, AGXT, PDXDC1, ZNF736, POM121L12, THAP4, GTSF1L, PPP1R7, GAL3ST2, HDAC4, ESPNL, PARN, KIF1A, PRM2, ZNF679, LSM11, EPGN, MAB21L4, SHROOM3, ERFE, MLPH, DUSP28, TVP23A, ATG4B, OR6B3, THG1L, ART3, ACKR3, TWIST2, PTPRT, USO1, FARP2, ITK, CLINT1, USP7, MYBL2, GEMIN5, CCT6A, ING5, MRPL1, SGCD, G3BP2, VSTM2A, VOPP1, KDR, CROCC2, TMEM165, SOCS1, CXCL11, RSL1D1, TEKT5, ZNF680, CIITA, TMSB4X, FAXDC2, SEPTIN11, PDCD1, NTAN1, ANXA3, PPEF2, ZNF273, TXNDC11
